Gene lists read by software from the paper's tables and supplementary files (Rummagene). Names were converted to human gene symbols, whatever the organism studied; row order is not kept.

Genes (7): CLDN4 GAPDH MUC12 MUC13 MUC20 TJP2 TLR3
Column: Data_Sheet_1.docx-1-Gene_Name
Caption: million high-quality 100-bp paired-end reads (clean reads) were obtained from all of the samples (**Supplementary Table 2**)  Sequencing results of all samples  Click here for additional data file

Genes (6): CLDN1 CLDN4 MUC12 MUC13 MUC20 TJP2
Column: fvets-08-598691.nxml--Item
Caption: function apart from MUC20 and ZO2, such as MUC12, MUC13, Occludin, CLDN1, and CLDN4 (**Table 3**)  The expression of immune genes in the lower gutMUC12MUC13MUC20OccludinZO2CLDN4CLDN1

Paper: PMC7890263
